Paper: PMC4912827
Gene lists read by software from the paper's tables and supplementary files (Rummagene). Names were converted to human gene symbols, whatever the organism studied; row order is not kept.

Column: 12974_2016_Article_625.nxml--Level
Caption: of a larger clinical trial (clinicaltrials.gov identifier: NCT02099890) which included the examination of depression [**1**]  Participant characteristicsC5T10L3T3C7C2T6C3C4L4T4T1
Genes (8): C5, C7, CD1A, SLC25A5, C4A, C2, C3, CD4
